Paper: PMC7245071
Source: Rummagene, which extracts columns of genes from supplementary tables. Genes are given as human symbols even where the study used another organism, and not in the table's order.

Column: pnas.1918314117.sd01.xlsx-ALL-CLUSTERS-gene
Genes (784): A2M, ABCC3, ABI3, ACP5, ACTB, ACTG1, ACTN1, ADAM19, ADAM8, ADAMDEC1, ADAMTS1, ADAMTS9, ADAP2, ADH1C, ADIRF, ADM, AGT, AGTRAP, AHNAK, AIF1, AK8, AKAP12, AKAP7, AKR1B1, AKR1B10, AKR1C1, AKR1C2, AKR1C3, ALB, ALCAM, ALDH1A1, ALDH1A3, ALDH1B1, ALDH2, ALDOB, ALOX15B, ALOX5AP, AMBP, AMOTL2, AMY2A, AMY2B, ANKRD1, ANKRD36C, ANPEP, ANXA1, ANXA10, ANXA2, ANXA3, ANXA4, ANXA6, AOC1, APCS, APOC1, APOE, AQP1, AREG, ARHGAP30, ARHGDIB, ARL6IP1, ARMC9, ARRB2, ASAH1, ASMTL, ATF5, ATP1A1, ATP1B1, ATP1B3, AZGP1, B2M, BASP1, BATF3, BCAT1, BCL2A1, BCL2L15, BEX3, BEX4, BID, BIRC3, BNIP5, BPGM, BRI3, BST2, BTG1, BTG2, BTK, C12orf75, C19orf33, C1QA, C1QC, C1R, C1S, C3, C3orf52, C5AR1, CALD1, CALM2, CAMK1, CAP1, CAPG, CARD16, CAT, CAV1, CAVIN1, CCDC85B, CCDC88A, CCL17, CCL19, CCL2, CCL20, CCL22, CCL3, CCL3L1, CCL4, CCN1, CCN2, CCND1, CCND2, CCNL1, CCR7, CD14, CD300A, CD37, CD40, CD48, CD52, CD53, CD59, CD70, CD74, CD80, CD83, CD84, CD86, CD9, CDA, CDC42SE1, CDCP1, CDH2, CDKN2A, CEACAM6, CEACAM7, CEBPD, CEL, CELA2A, CELA2B, CELA3A, CELA3B, CELF2, CFB, CFI, CFP, CFTR, CHI3L1, CHST11, CLDN1, CLDN10, CLDN18, CLDN3, CLEC2D, CLEC5A, CLEC7A, CLIC2, CLPS, CLTB, CLU, CNN1, CNN2, COL18A1, COL4A1, COL4A2, CORO1A, CORO1C, COTL1, CP, CPA1, CPA2, CPA4, CPB1, CRCT1, CREG1, CRIP1, CRLF2, CRP, CRYAB, CSF2, CSF2RA, CSRP1, CSRP2, CST3, CST6, CST7, CSTA, CSTB, CTRB1, CTRB2, CTRC, CTRL, CTSA, CTSB, CTSC, CTSD, CTSH, CTSS, CTSZ, CUZD1, CXCL16, CXCL2, CXCL3, CXCL5, CXCL6, CXCL8, CXCR4, CYB5A, CYBA, CYBB, CYP1B1, CYP27A1, CYP3A5, CYRIA, CYTIP, DAB2, DAPP1, DCBLD2, DDB2, DDIT4, DDX17, DDX21, DEFB1, DKK1, DLK1, DNAJC12, DOCK8, DPEP1, DST, DUOX2, DUOXA2, DUSP1, DUSP14, DUSP23, EBI3, EDN1, EFEMP1, EGR1, EIF4EBP1, EIF5A, ELF3, EMP3, ENC1, ENG, ENO3, EPB41L3, EPHA2, EPSTI1, ETS1, ETV3, EVI2B, EZR, F3, FABP5, FAM3C, FBLIM1, FBXO2, FCER1G, FCGR2A, FERMT1, FERMT3, FGA, FGFBP1, FGG, FGGY, FGL1, FGR, FHL2, FKBP11, FLNA, FLNB, FMNL1, FNBP1, FOS, FOSB, FRMD6, FSCN1, FSTL1, FSTL3, FTH1, FTL, FXYD2, FXYD3, FXYD5, G0S2, GADD45A, GADD45B, GAS6, GATM, GBP2, GC, GCNT3, GDF15, GGT1, GJA1, GJB3, GK, GKN1, GLIPR1, GLIPR2, GLRX, GM2A, GMFG, GMNN, GNG11, GP2, GPNMB, GPR157, GPR183, GPR65, GPR84, GPRC5A, GPSM3, GPX2, GPX4, GRAMD1A, GRN, GSN, GSTA1, GSTA2, GSTM4, GYPC, HABP2, HAMP, HAVCR2, HBEGF, HCK, HCLS1, HCST, HES1, HES4, HHEX, HIF1A, HIGD1A, HLA-A, HLA-B, HLA-DMA, HLA-DMB, HLA-DOB, HLA-DPA1, HLA-DPB1, HLA-DQA1, HLA-DQA2, HLA-DQB1, HLA-DRA, HLA-DRB1, HLA-DRB5, HLX, HMGA1, HMGB2, HMGN2, HMGN3, HMOX1, HNMT, HSD17B2, HSPB1, HTR3A, HYI, ID1, ID2, IDH2, IDO1, IER2, IER3, IFI27, IFI27L2, IFI30, IFIT3, IFITM2, IFITM3, IGFBP2, IGFBP3, IGFBP6, IGFBP7, IGFLR1, IGSF6, IKZF1, IL10RA, IL18, IL1B, IL1R2, IL1RN, IL23A, IL2RA, IL2RG, IL32, IL3RA, IL4I1, IL6, IL7R, INHBA, INS, INSR, IQGAP2, IRF4, ISG15, ISG20, ITGA2, ITGB1, ITGB2, ITIH5, ITM2B, ITM2C, JPT1, JUN, JUNB, JUP, KCNK3, KIF1A, KLF6, KLK1, KPNA2, KRT17, KRT18, KRT19, KRT23, KRT6B, KRT7, KRT8, KRT80, KRT81, KRTAP2-3, KYNU, LAIR1, LAMA3, LAMB3, LAMC2, LAMP2, LAMP3, LAPTM4A, LAPTM4B, LAPTM5, LAT2, LBH, LCN2, LCP1, LDHB, LGALS1, LGALS2, LGALS3BP, LGALS4, LIF, LILRB2, LILRB3, LILRB4, LIPA, LITAF, LMCD1, LMNB1, LPXN, LRG1, LSP1, LST1, LTB, LY6E, LY75, LY96, LYPD1, LYST, MAL2, MALL, MALT1, MAOA, MARCKS, MARCKSL1, MCEMP1, MCM5, MEIS2, MGLL, MGST1, MID1IP1, MISP, MMP1, MMP10, MMP7, MMP9, MNDA, MPC2, MRC1, MRPS6, MS4A7, MT1G, MT1H, MT2A, MTHFD2, MTSS1, MUC1, MUC20, MUCL1, MUCL3, MXRA5, MYADM, MYC, MYEOV, MYH9, MYL9, MYO1F, MYO1G, MYO6, MYOF, N4BP2L1, N4BP2L2, NABP1, NAMPT, NCCRP1, NCF1, NCF2, NCKAP1L, NDRG2, NEFH, NEU1, NFKB1, NFKBIZ, NHERF1, NHERF2, NIBAN1, NKTR, NMB, NME1, NPC2, NPPB, NQO1, NR4A3, NRP2, NUB1, NUPR1, OCIAD2, OLFM4, OLR1, ONECUT2, ORM1, PDE4B, PDGFB, PDGFD, PDIA2, PDLIM2, PDLIM4, PDLIM7, PDPN, PEBP1, PFKP, PFN1, PGA4, PGA5, PGC, PGK1, PGM1, PHLDA2, PHLDA3, PHLDB2, PID1, PIGR, PILRA, PIM2, PKIB, PKM, PLA2G10, PLA2G1B, PLA2G2A, PLA2G7, PLAAT3, PLAU, PLAUR, PLEK, PLEKHA5, PLEKHO1, PLPP2, PLTP, PMAIP1, PMEPA1, PMP22, PNLIP, PNLIPRP1, PNRC1, POGLUT1, PPARD, PPIC, PPP1R14A, PPP1R18, PPP1R1B, PPT1, PRDM1, PRDX1, PRMT5, PROX1, PRSS1, PRSS2, PRSS23, PRSS3, PSAP, PSMB9, PSMD2, PTGES, PTGIR, PTGR1, PTMS, PTP4A1, PTPN1, PTPRC, PTPRE, PVR, RAB31, RAB32, RAB3B, RAB8B, RAB9A, RAC2, RALA, RAMP1, RARRES2, RASD1, RASSF2, RASSF4, RBP4, RCAN1, RCSD1, REG1A, REG1B, REG3A, REG3G, REL, RENBP, RETN, RETREG1, RFTN1, RGS1, RGS10, RHOB, RHOF, RHOV, RNASE1, RND1, RND3, RNF213, RPL21, RPL22L1, RPS4Y1, RRAD, RUNX3, S100A10, S100A16, S100A2, S100A4, S100A6, S100A8, S100A9, S100B, S100P, SAA1, SAMSN1, SCPEP1, SCTR, SDC2, SDCBP2, SDS, SELENOM, SELENOP, SELPLG, SEMA6A, SERINC2, SERPINA1, SERPINA5, SERPINA6, SERPINB2, SERPINB7, SERPINB9, SERPINE1, SERPINF1, SERPING1, SESN3, SFN, SH3BGRL3, SH3KBP1, SIRPA, SLA, SLAMF7, SLC11A1, SLC15A3, SLC16A3, SLC20A2, SLC25A37, SLC31A2, SLC3A1, SLC40A1, SLC43A2, SLC4A4, SLC6A6, SLC7A11, SLC7A5, SLC7A7, SLPI, SMAP2, SOCS2, SOD2, SORBS2, SPHK1, SPI1, SPINK1, SPP1, SPTSSA, SREK1IP1, SRGN, ST8SIA4, STC2, STK38L, STK4, SYCN, TACC1, TAGLN, TC2N, TCN1, TFF1, TFF2, TFPI2, TGFA, TGFB1I1, TGFB2, TGFBI, THBS1, THEMIS2, TIMP1, TINAGL1, TMEM176A, TMEM176B, TMEM37, TMEM59, TMEM97, TMSB4X, TNFAIP2, TNFRSF11B, TNFRSF12A, TNFRSF1B, TNFRSF21, TNFSF10, TNFSF13B, TPM1, TPM4, TPPP3, TPST2, TRAF1, TREM2, TRIM16, TRPV6, TSPAN2, TSPAN8, TSPO, TUBA1A, TUBA1B, TUBA1C, TUBA4A, TUBB, TUBB2A, TUBB6, TUSC3, TXN, TYMP, TYROBP, UCP2, UGDH, VCAM1, VIM, VMO1, VMP1, VNN1, VNN2, VSIG2, VSIG4, VSIR, VTCN1, WAS, WFDC2, WIPF1, WNT7A, WSB1, XBP1, ZEB2, ZFP36, ZNF292, ZYX

Column: pnas.1918314117.sd01.xlsx-Cluster-1-gene
Genes (192): ACTB, ACTG1, ACTN1, ADAMTS9, ADIRF, AHNAK, AKAP12, ALDH1A3, ALDH1B1, AMOTL2, ANKRD1, ANXA1, ANXA2, ANXA3, AREG, BPGM, C19orf33, C3orf52, CALD1, CALM2, CAP1, CAV1, CAVIN1, CCL2, CCN1, CCN2, CCND1, CD9, CDA, CDCP1, CDH2, CDKN2A, CLDN1, CLDN18, CLTB, CNN1, CNN2, COL4A1, COL4A2, CORO1C, COTL1, CRCT1, CRYAB, CSF2, CSRP1, CST6, CXCL3, CXCL5, DCBLD2, DDX21, DKK1, DUSP14, EDN1, EIF5A, EMP3, ENC1, EPHA2, ETS1, EZR, F3, FAM3C, FBLIM1, FERMT1, FGFBP1, FHL2, FLNA, FLNB, FRMD6, FSTL1, FSTL3, FXYD5, GADD45A, GAS6, GJA1, GJB3, GLIPR1, GPRC5A, HBEGF, HES4, HIGD1A, HMGA1, HYI, IFI27, IL18, IL1R2, IL1RN, IL23A, IL6, INHBA, ISG15, ISG20, ITGA2, ITGB1, JPT1, JUP, KRT17, KRT18, KRT19, KRT23, KRT6B, KRT7, KRT8, KRT80, KRT81, KRTAP2-3, LAMA3, LAMB3, LAMC2, LBH, LIF, LMCD1, LTB, MAL2, MAOA, MGLL, MISP, MMP1, MT2A, MYADM, MYC, MYEOV, MYH9, MYL9, MYOF, NHERF2, NME1, NPPB, OCIAD2, PDGFB, PDLIM2, PDLIM4, PDLIM7, PFKP, PFN1, PGC, PHLDA2, PHLDA3, PHLDB2, PLAU, PLAUR, PPARD, PRMT5, PRSS23, PSMD2, PTMS, PVR, RAB32, RAB3B, RALA, RCAN1, RND3, RPL22L1, RRAD, S100A16, S100A2, S100A6, SAA1, SDCBP2, SERPINB2, SERPINB7, SERPINE1, SFN, SH3BGRL3, SLC16A3, SLC20A2, SLC7A5, SPHK1, SREK1IP1, STC2, STK38L, TAGLN, TGFA, TGFB1I1, TGFB2, THBS1, TNFRSF11B, TNFRSF12A, TNFRSF21, TPM1, TPM4, TPPP3, TRIM16, TSPAN2, TSPO, TUBA1A, TUBA1B, TUBA1C, TUBA4A, TUBB, TUBB6, WNT7A, ZYX

Column: pnas.1918314117.sd01.xlsx-Cluster-2-gene
Genes (43): ANXA1, ANXA10, ANXA2, C19orf33, CCL20, CLDN18, CLTB, CST3, CST6, CXCL6, FERMT1, G0S2, GKN1, HMGA1, IGFBP3, IGFBP6, KRT19, LAMA3, LAMC2, LGALS4, MALL, MMP1, MMP10, MMP7, MUCL3, NMB, PDLIM4, PGC, PGK1, PMEPA1, RND1, S100A10, S100A16, S100A2, S100A6, S100P, SERPINB7, TFF1, TFF2, TGFBI, TINAGL1, VSIG2, WFDC2

Column: pnas.1918314117.sd01.xlsx-Cluster-3-gene
Genes (154): ADAMTS1, ADH1C, ADM, AGT, AKAP7, AMBP, ANXA4, APCS, AQP1, ARL6IP1, ASAH1, ATP1A1, ATP1B1, B2M, BEX3, BTG2, C12orf75, C1R, C1S, C3, CCN1, CCNL1, CD59, CD74, CEACAM6, CEACAM7, CFB, CFI, CFTR, CHI3L1, CLDN10, CLDN3, CLU, COL18A1, CP, CRP, CTSA, CTSD, CTSH, CXCL2, DAB2, DDIT4, DEFB1, DUOXA2, DUSP1, DUSP23, EFEMP1, EGR1, ELF3, FGA, FGGY, FOS, FOSB, FXYD2, GADD45B, GBP2, GC, GCNT3, GGT1, GMNN, GNG11, GPX2, GRN, GYPC, HABP2, HES1, HHEX, HIF1A, HLA-A, HLA-B, HLA-DMA, HLA-DMB, HLA-DRA, HLA-DRB1, HMGN2, HNMT, HSD17B2, ID1, ID2, IDH2, IER2, IER3, IFI27L2, IFIT3, IFITM2, IFITM3, IGFBP7, IQGAP2, ITIH5, ITM2B, ITM2C, JUN, JUNB, LAMP2, LAPTM4A, LAPTM4B, LCN2, LGALS3BP, LGALS4, LITAF, LRG1, LY6E, LYPD1, MEIS2, MPC2, MUC20, NAMPT, NDRG2, NEU1, NHERF1, ONECUT2, ORM1, PDGFD, PEBP1, PIGR, PLPP2, PPIC, PPP1R1B, PRDX1, PROX1, PSAP, PTP4A1, RASD1, RBP4, RHOB, RHOV, RPS4Y1, SCTR, SELENOP, SEMA6A, SERINC2, SERPINA1, SERPINA5, SERPINA6, SERPING1, SLC3A1, SLC40A1, SLC4A4, SLPI, SOD2, SPP1, SPTSSA, TACC1, TMEM37, TMEM59, TNFSF10, TRPV6, TSPAN8, TUSC3, VCAM1, VNN1, VNN2, VTCN1, ZFP36

Column: pnas.1918314117.sd01.xlsx-Cluster-4-gene
Genes (19): ABCC3, ANKRD36C, CCNL1, CYP3A5, DDX17, DST, DUOX2, ELF3, KLF6, MYO6, N4BP2L2, NFKBIZ, NKTR, RNF213, SLC25A37, SORBS2, VMP1, WSB1, ZNF292

Column: pnas.1918314117.sd01.xlsx-Cluster-5-gene
Genes (41): ALB, ALDOB, ANKRD36C, ANPEP, BCAT1, BNIP5, C3, CCNL1, CEL, CELA2A, CELA3A, CPA1, CPA2, CPB1, CTRB1, CTRB2, CTRC, DUOX2, DUOXA2, IGFBP2, INSR, LGALS2, MUC1, MXRA5, NFKBIZ, OLFM4, PNLIP, PNLIPRP1, PRSS1, PRSS2, RARRES2, REG1A, REG1B, REG3A, RNF213, SLC25A37, SPINK1, SYCN, TC2N, VMP1, XBP1

Column: pnas.1918314117.sd01.xlsx-Cluster-6-gene
Genes (100): ADH1C, AGTRAP, AKR1B10, AKR1C1, AKR1C2, AKR1C3, ALB, ALDH1A1, ALDOB, AMY2A, AMY2B, ANPEP, ARHGDIB, AZGP1, BCAT1, BCL2L15, BRI3, CCND2, CEBPD, CEL, CELA2A, CELA2B, CELA3A, CELA3B, CLPS, CPA1, CPA2, CPA4, CPB1, CTRB1, CTRB2, CTRC, CTRL, CUZD1, CYB5A, DLK1, DNAJC12, DPEP1, EIF4EBP1, FBXO2, FGG, FGL1, FKBP11, FXYD3, GATM, GDF15, GP2, GPX2, GSTA1, GSTA2, GSTM4, HAMP, HSPB1, HTR3A, IGFBP2, IL32, KCNK3, KIF1A, KLK1, LDHB, LGALS2, MGST1, MT1G, MT1H, MXRA5, NQO1, NUPR1, OLFM4, PDIA2, PGA4, PGA5, PGM1, PKIB, PLA2G10, PLA2G1B, PLA2G2A, PLTP, PNLIP, PNLIPRP1, PRSS1, PRSS2, PRSS3, PTGR1, RARRES2, REG1A, REG1B, REG3A, REG3G, RETREG1, RNASE1, SELENOM, SPINK1, SYCN, TCN1, TMEM97, TPST2, TUBB2A, UGDH, VIM, XBP1

Column: pnas.1918314117.sd01.xlsx-Cluster-7-gene
Genes (322): A2M, ABI3, ACP5, ACTB, ADAM19, ADAM8, ADAMDEC1, ADAP2, AIF1, AK8, AKR1B1, ALCAM, ALDH2, ALOX15B, ALOX5AP, ANXA1, ANXA6, AOC1, APOC1, APOE, ARHGAP30, ARHGDIB, ARMC9, ARRB2, ASAH1, ASMTL, ATF5, ATP1B3, B2M, BASP1, BATF3, BCL2A1, BEX4, BID, BIRC3, BST2, BTG1, BTK, C1QA, C1QC, C5AR1, CAMK1, CAPG, CARD16, CAT, CCDC85B, CCDC88A, CCL17, CCL19, CCL22, CCL3, CCL3L1, CCL4, CCR7, CD14, CD300A, CD37, CD40, CD48, CD52, CD53, CD70, CD74, CD80, CD83, CD84, CD86, CDC42SE1, CELF2, CFP, CHST11, CLEC2D, CLEC5A, CLEC7A, CLIC2, CORO1A, COTL1, CREG1, CRIP1, CRLF2, CSF2RA, CSRP2, CST7, CSTA, CSTB, CTSB, CTSC, CTSD, CTSH, CTSS, CTSZ, CXCL16, CXCL8, CXCR4, CYBA, CYBB, CYP1B1, CYP27A1, CYRIA, CYTIP, DAPP1, DDB2, DOCK8, EBI3, EMP3, ENG, ENO3, EPB41L3, EPSTI1, ETV3, EVI2B, FABP5, FCER1G, FCGR2A, FERMT3, FGR, FMNL1, FNBP1, FSCN1, FTH1, FTL, GK, GLIPR2, GLRX, GM2A, GMFG, GPNMB, GPR157, GPR183, GPR65, GPR84, GPSM3, GPX4, GRAMD1A, GSN, HAVCR2, HCK, HCLS1, HCST, HLA-DMA, HLA-DMB, HLA-DOB, HLA-DPA1, HLA-DPB1, HLA-DQA1, HLA-DQA2, HLA-DQB1, HLA-DRA, HLA-DRB1, HLA-DRB5, HLX, HMGB2, HMGN2, HMGN3, HMOX1, ID2, IDO1, IFI30, IGFLR1, IGSF6, IKZF1, IL10RA, IL1B, IL2RA, IL2RG, IL3RA, IL4I1, IL7R, INS, IRF4, ITGB2, ITM2B, KPNA2, KYNU, LAIR1, LAMP3, LAPTM5, LAT2, LCP1, LGALS1, LILRB2, LILRB3, LILRB4, LIPA, LITAF, LMNB1, LPXN, LSP1, LST1, LY75, LY96, LYST, MALT1, MARCKS, MARCKSL1, MCEMP1, MCM5, MID1IP1, MMP9, MNDA, MPC2, MRC1, MRPS6, MS4A7, MT1G, MTHFD2, MTSS1, MUCL1, MYO1F, MYO1G, N4BP2L1, NABP1, NCCRP1, NCF1, NCF2, NCKAP1L, NEFH, NFKB1, NIBAN1, NPC2, NQO1, NR4A3, NRP2, NUB1, OLR1, PDE4B, PDPN, PFN1, PID1, PILRA, PIM2, PKM, PLA2G7, PLAAT3, PLAUR, PLEK, PLEKHA5, PLEKHO1, PMAIP1, PMP22, PNRC1, POGLUT1, PPP1R14A, PPP1R18, PPT1, PRDM1, PSAP, PSMB9, PTGES, PTGIR, PTPN1, PTPRC, PTPRE, RAB31, RAB8B, RAB9A, RAC2, RAMP1, RASSF2, RASSF4, RCSD1, REL, RENBP, RETN, RFTN1, RGS1, RGS10, RHOF, RPL21, RUNX3, S100A4, S100A8, S100A9, S100B, SAMSN1, SCPEP1, SDC2, SDS, SELPLG, SERPINB9, SERPINF1, SESN3, SH3KBP1, SIRPA, SLA, SLAMF7, SLC11A1, SLC15A3, SLC16A3, SLC31A2, SLC43A2, SLC6A6, SLC7A11, SLC7A7, SMAP2, SOCS2, SPI1, SRGN, ST8SIA4, STK4, THEMIS2, TIMP1, TMEM176A, TMEM176B, TMSB4X, TNFAIP2, TNFRSF1B, TNFSF13B, TRAF1, TREM2, TUBA1B, TXN, TYMP, TYROBP, UCP2, VIM, VMO1, VSIG4, VSIR, WAS, WIPF1, ZEB2

Column: pnas.1918314117.sd02.xlsx-Cluster-4-Genes
Genes (16): ABCC3, CCNL1, CYP3A5, DDX17, DST, DUOX2, ELF3, KLF6, MYO6, N4BP2L2, NKTR, RNF213, SLC25A37, SORBS2, VMP1, WSB1
